Paper: PMC7587592
Source: Rummagene, which extracts columns of genes from supplementary tables. Genes are given as human symbols even where the study used another organism, and not in the table's order.

Column: molecules-25-04755.nxml--Genes
Caption: followed according to our previously reported study [30]. The primer sequences are listed in **Table 1**  Oligonucleotide sequences of primers/probes used for qRT-PCRMITFTYRTRP-1TRP-2MMP-2MMP-9IL-1β
Genes (5): MMP2 DCT TYR MMP9 MITF
